Paper: PMC9352006
Source: Rummagene, which extracts columns of genes from supplementary tables. Genes are given as human symbols even where the study used another organism, and not in the table's order.

Column: pone.0271767.s010.xlsx-S1_Table-Unnamed_0
Caption: of genes in the top 1%, 0.5% and 0.1% of the distribution (Fig 2B). **S1 Table**  Genomic regions identified in our genome-wide selection scan, including information on the genes overlapping each region.We also provide information about the results observed for the 1kgp high coverage data and overlap with other studies.(XLSX)  Click here for additional data file
Genes (340): ACTR1B ADAMTS12 AGER AGPAT1 AGXT AIP ALDH1A2 ALDH6A1 ALLC ANKRD36 ANKRD36B ANKRD39 ANTXR2 AP5B1 APTX ARID4B ARID5A ASAP1 ASPHD1 ATPAF2 BBOF1 BCAS3 BCKDK BCL2L1 BCL7C BEST1 BNC2 BOLA2 BRD2 BRMS1 C11orf24 C16orf95 C5 CABP2 CABP4 CARNS1 CCDC85B CD209 CD248 CD2BP2 CDH4 CDIPT CDK2AP2 CELSR1 CERKL CFAP119 CFL1 CHMP1B CLCF1 CLEC4G CLEC4M CLYBL CNIH2 CNTRL COL6A2 COLEC11 CORO1B COX4I2 COX5A COX5B CSMD1 CTF1 CTIF CTNNA3 CTSW CTXN1 CYP26B1 CYP46A1 DACH1 DAGLA DCTPP1 DDR1 DEFB123 DEFB124 DIP2C DNAH5 DOCK4 DOK5 DPYD DPYSL3 DRC3 DRG2 EFEMP2 EGFL8 ELAVL1 EPHB1 ETS2 EVI5L EXOC6B FADS1 FADS2 FADS3 FAHD2B FAM171A1 FAM178B FAM219B FBRS FBXL19 FBXO31 FBXO38 FCER2 FEN1 FER1L5 FGF9 FHIT FIBP FOSL1 FTCD FTH1 FTO FUS GABBR1 GALNTL6 GDA GID4 GNAL GPC5 GPR152 GPSM3 GPT2 GRID1 GSN GSTA3 GSTA4 GTF2H4 HAO1 HDIP1 HIRIP3 HLA-B HLA-C HLA-DMA HLA-DMB HLA-DOA HLA-DPA1 HLA-DPB1 HLA-F HM13 HSD3B7 ICA1 ID1 IER3 IGH IMPA2 ISX ITFG1 ITGAL ITGAM ITGAX ITPR1 ITPRIPL1 KANSL1 KANSL3 KAT5 KAT8 KCND2 KCNH5 KCTD13 KDM4C KIF1A KIF1C KIF22 KIRREL3 KLB KLC2 KRTAP4-1 KRTAP4-2 KRTAP4-3 KRTAP4-4 KRTAP4-5 KRTAP9-1 KRTAP9-2 KRTAP9-3 KRTAP9-8 LCOR LHFPL3 LIAS LIN52 LRP5 LRRC8B LRRC8C LRRC8E MAB21L4 MACF1 MACROD2 MAGI2 MAP1LC3B MAP2K7 MAZ MCEMP1 MCTS2 MGAT4C MKRN2 MKRN2OS MOG MPI MPPE1 MRGPRF MRPL11 MSI2 MUC22 MUS81 MVP MYL11 MYLK3 MYO16 MYRF NALF1 NCAPH NEUROD1 NEUROD4 NOTCH4 NPAS4 NT5C1B NT5C1B-RDH14 NTM OR2H2 ORAI3 OTUD7A P4HA2 PAGR1 PAPPA2 PBX2 PCCA PCSK6 PDE4B PDE9A PDLIM4 PDLIM5 PEBP4 PHKB PHKG2 PITPNM1 PIWIL1 PLPP4 PNLIPRP3 POLD4 PPARG PPCDC PPP1CA PPT2 PRR14 PRRT1 PRRT2 PRSS36 PRSS53 PRSS8 PTPRCAP PTPRD PTPRK PYCARD PYDC1 RAB14 RAB1B RAB3IL1 RAD51B RAD9A RAF1 RASGRF1 RBFOX1 RBM34 RDH14 REM1 RFC1 RIN1 RNASEH2C RNF40 RNF5 RPL9 RPP25 RPS6KB2 SCAMP2 SCAMP5 SDK1 SEMA4C SEPHS2 SEPTIN1 SETD1A SEZ6L2 SGCZ SLC22A4 SLC29A2 SLC52A1 SLIT3 SNAPC2 SNED1 SNRNP200 SNX29 SNX32 SPINK13 SPINK7 SPINK9 SRCAP STARD13 STX1B STX4 SUMF1 TAOK2 TBC1D10B TBC1D10C TESPA1 TGFBR3L TIMM44 TMEM134 TMEM151A TMEM219 TMEM258 TMX4 TOMM20 TPCN2 TPX2 TRAPPC5 TRIM72 TSEN2 TSHZ2 UGDH USP6 VARS2 VWA3B WDR4 YIF1A ZAP70 ZCCHC14 ZFAND5 ZFP3 ZFP57 ZIC2 ZIC5 ZNF232 ZNF48 ZNF594 ZNF629 ZNF646 ZNF668 ZNF688 ZNF689 ZNF747 ZNF764 ZNF768 ZNF771 ZNF785

Column: pone.0271767.s011.xlsx-S2_Table-genes
Caption: were identified as outliers. These regions are also reported in a condensed form in **S2 Table**  Summary details on the regions identified in our genome-wide selection scan.We also provide information about the results observed for the 1kgp high coverage data and signals reported in the PopHuman Browser for the iHS statistic, as well as overlap with other studies.(XLSX)  Click here for additional data file
Genes (58): ADAMTS12 ALDH1A2 APTX ASAP1 BCAS3 BNC2 CDH4 CELSR1 CSMD1 CTIF CTNNA3 CYP46A1 DACH1 DIP2C DNAH5 DOK5 DPYD EPHB1 FAM171A1 FGF9 FHIT FTO GALNTL6 GPC5 GRID1 ICA1 ISX KANSL1 KCND2 KCNH5 KDM4C LCOR LHFPL3 MACF1 MACROD2 MAGI2 MGAT4C MSI2 MYO16 NTM OTUD7A PAPPA2 PCSK6 PDE4B PDLIM5 PIWIL1 PLPP4 PTPRD PTPRK RAD51B RBFOX1 SDK1 SGCZ SLIT3 SNX29 STARD13 SUMF1 TSHZ2
